Source: Rummagene, which extracts columns of genes from supplementary tables. Genes are given as human symbols even where the study used another organism, and not in the table's order.

Genes (10): IL6, VEGFA, WTAP, METTL3, ADAMTS1, FTO, GAPDH, ALKBH5, METTL14, PTPN14
Column: Table1.DOCX-1-Gene
Caption: Click here for additional data file

Genes (14): DNAH7, HADHB, COX6B2, NSF, SLX1B, SLC41A3, SULT1A4, STRIP2, GOLGA6L9, TTC39C, DDX43, POTEI, GJD3, IFIH1
Column: Table1.DOCX-4-Gene_ID
Caption: Click here for additional data file

Genes (160): PPP1R3D, MAGI1, AGPAT3, CUL4A, EIF4ENIF1, RBM19, HIPK2, PI4KA, PTPN14, SPEN, ZNF521, SETD7, STK39, TYSND1, PEX11G, IGF2BP2, WIPF2, PLPP7, AMOTL1, GOSR2, ZSCAN29, GAB2, LONP2, CHST15, GIT2, TNRC6B, UBXN6, LPIN1, LAMA3, PIK3R3, ALMS1, EP300, RAC3, MPRIP, CEBPD, CTCF, AKAP13, MLST8, TCF20, NR3C1, MBP, CEP78, ERCC4, TEDC2, RPS9, NEDD4L, CDK14, TAF15, TARBP2, CEP250, ADAM10, HPS6, FOXO3, MITF, CANX, PIDD1, DNMT1, PITX2, AGPAT4, RPS17, TOR1AIP2, PHF12, GGT1, SLX1B, RNF111, GATAD2A, STAU1, STX17, MRPL57, WWC1, REST, GFER, PPP1R12C, CALM2, NSD1, NDUFB2, NUP188, TNFRSF10A, RUBCN, CNOT6, ABI2, SNAP29, MFHAS1, CDK13, MDN1, GP1BB, TRAF3, MRPS28, MRPS23, VPS53, VPS39, URB1, TNRC6C, HSD17B12, CHD3, TTL, ERRFI1, HPS4, CAMK1D, SNTB1, DAG1, PABPC1, PCBP4, PPP1R3B, PAK2, STAT1, NDUFS7, FKBP8, PCNT, DPM3, DNAJC22, GLI3, THAP7, RPP21, SMARCC1, MAPRE2, GTF2A1, JARID2, IKZF4, MEF2A, PRKAR2A, KNDC1, BRD4, SF3B2, SF3A1, GLI2, PHF5A, JAG1, DSE, C2CD3, PARD3, MDC1, SH3KBP1, TEDC1, ADAM17, ROCK2, KDSR, EGFR, TRIM25, HYOU1, PTCH1, TCF7L2, ILF3, AMOTL2, TADA2B, SCD5, NSF, WIPF1, CLIP1, HSPA12A, PEX16, FBXW7, KIAA0586, TRADD, ZFHX3, SMARCA4, ALDH4A1, TADA3, POMK, KRI1
Column: Table6.xlsx-Table_S5-node_name
Caption: Click here for additional data file

Genes (17): SLX1B, TRANK1, ADAMTS1, ADAM10, BOLA2, RPS9, WTIP, LAMA3, CEP78, MAPRE2, PIDD1, PPP1R12C, NSF, QPCTL, HSPA12A, PTPN14, FRY
Column: fcell-11-1136096.pdf-3-Gene_name

Paper: PMC10289286
